Paper: PMC11756073
Source: Rummagene, which extracts columns of genes from supplementary tables. Genes are given as human symbols even where the study used another organism, and not in the table's order.

Column: 13024_2025_Article_797.nxml-Table_1-Target; 13024_2025_Article_797.nxml-Table_2-Unnamed_0
Genes (6): APLP1, GPNMB, LAG3, LRP1, PRNP, TLR4
